Paper: PMC3880650
Gene lists read by software from the paper's tables and supplementary files (Rummagene). Names were converted to human gene symbols, whatever the organism studied; row order is not kept.

Column: v1.xml-Table_1-Gene
Genes (6): ATXN8 JPH3 NOP56 ATXN10 PPP2R2B DMPK

Column: v1.xml-Table_1-Associated_Disease
Genes (6): PPP2R2B ATXN10 NOP56 TWNK JPH3 DMPK
